Paper: PMC2965702 (part 2 of 3)
Gene lists read by software from the paper's tables and supplementary files (Rummagene). Names were converted to human gene symbols, whatever the organism studied; row order is not kept.

Column: 1755-8794-3-45-S2.XLS-PIP-Unnamed_13
Caption: Candidate genes, responsible for the diseases (T**2**)  Additional file 2Complete 'text-mined' data set  Click here for file
Genes (1690): ALDOB, PRKACA, TIAM1, SLC25A31, NTRK3, GYS1, SPTAN1, PTGDR, PSMA2, RAB6A, EGFR, LRPPRC, MAGI1, DDIT3, DAXX, EIF4E2, CLCF1, PSMA3, GHRH, PFKFB1, ADRB3, EGF, PFKP, EIF2AK1, SFN, PIAS1, TGM2, CD4, NETO2, PMM1, NR3C1, PPP1R7, GRK2, GAK, POLR1C, NR1H4, HMGA1, FASN, ADK, LHCGR, OSGEPL1, FAABTP, UTP4, PLSCR1, TPH1, ARL6, ORMDL1, SIRT1, ME3, GRIP1, PMM2, UBE3A, TBP, NR5A1, RUNX1T1, EXOC3, SSTR5, FGF20, TCP11, HAGHL, MORF4L1, CHEK1, GZMB, PRKAR1A, DYNLT1, ABCC11, RXRA, NCOA4, PYGB, HCRTR1, CEBPD, ITGB1, MSR1, HTR6, EIF3C, HAP1, LYPLA1, HSPA9, CR2, SNCG, PYGM, ALG5, BAG1, PLPP2, HNRNPL, MAP2, MARK4, DIAPH3, YWHAQ, DHDDS, SRXN1, SNRPB, FLII, NFKB2, PIKFYVE, PLPP3, GFAP, DRD1, GPD1, HDAC1, THBS1, PIGG, UBAC1, GCN1, NCOA2, JAG2, IDH3G, GNAI2, ARHGAP9, DRD4, PRKACB, INO80, GYPA, CAV1, MAGEA11, AR, EXT2, ABCF3, RABGGTA, COL1A2, STRAP, C5AR2, PTMS, KRT16, ARF3, MYO9A, BMPR2, CALM3, APOL2, CAP2, OPRD1, GNG8, DCK, CALM1, USP15, PTPN6, ECPAS, IRS4, ACSS2, CDK7, NME2, ARR3, COPG2, FNBP1L, DSP, CCNE1, POLDIP2, EPHB1, ERCC4, RFX4, SART3, TMCO1, MTSS1, GADD45A, PSMD2, STRIP2, MAPK13, GNL2, FAAH, UBQLN4, AKAP8L, RBM39, HMGB1, ATP6V1D, LDLR, TTR, CHEK2, ATP5F1B, PCM1, USP5, NEUROD1, ETS2, LIPC, CDYL2, SLC27A2, KRTAP9-4, KLK2, CBLB, VWF, NUP43, SUCLG1, PHGDH, TRH, SMARCC1, NR3C2, MAT2A, KLC1, STUB1, PTK7, MAPK8IP2, PUM1, CNDP2, POLR1E, TGFB1I1, SNRPD2, SKOR1, PAX9, VHL, MRPS26, TNIK, APH1B, PAK1, GSTM3, LEP, CANX, NARF, CR1, LMNA, CITED1, NCSTN, OAT, ARL6IP4, ALDOC, ETS1, SRD5A3, MPDZ, CSK, GRIN1, MAPKAPK5, NISCH, AKT2, YWHAG, TCERG1, ADSL, ADCY6, POU5F1, MRPL28, GNAT2, SLC27A5, NUAK1, HDAC3, GPC4, CPN1, CREBBP, HSF1, PRR5, MC2R, FANCC, ARRB1, UBE2G2, APAF1, DLGAP2, P4HB, WDR59, UBR2, CHD3, RCHY1, GPRASP1, FTSJ3, SWT1, CACNA1E, HIF1A, MORF4L2, PDE1A, GTF3C1, BOP1, UBE2I, ARF6, HNRNPM, HNRNPK, DYNC1I2, ECT2, HSP90AB1, ATL2, CTPS1, ANKS1B, HTR2A, ATP6V0D1, C1S, EXOSC4, PPP1R9B, PSMB3, GNG7, RRM2, PECAM1, PRPF6, SERPINC1, KPNA3, APOB, AFF2, TCP1, IDE, IGBP1, NPFFR2, ARF4, NDUFAB1, OTUD4, PLTP, JAM2, SLC30A9, PFKFB2, SLC5A1, EEF2, BAG3, POLR1A, NOTCH4, TUBB, PTEN, CADPS, GNL3L, DNAJC14, EXOSC10, SLC25A6, HMGB2, CTSK, PPARGC1A, PRKAR1B, LBR, PACSIN1, GRHPR, YWHAE, CCKAR, GDI2, CAV3, MTA1, RFC1, RRP1, ADH1A, MGMT, DTYMK, ATF5, ME2, GTF2F1, MAGOH, HTR2C, HLA-DQA1, CBFA2T2, HSP90B1, DMC1, USP11, POU1F1, ATF7, USP4, SPI1, TXN, RDH8, SACK1C, PSMD11, NTS, RAB5B, BCAS2, DNAJB6, GRIN2D, PAK3, GIPC1, S100A10, BCL6, BUB1, WNT7B, PGLS, CCNK, EXOSC2, PFN2, ACSL4, SUMO1, ITGAL, BRCA1, LBP, BPI, CEBPB, SDC2, RPS11, POLA2, HBZ, GAST, CTCF, NR2F1, DNAJC8, MTHFD1, BNIP3L, STAM, MAPK1, STAT3, POU2F1, ENAH, HSBP1, SELENBP1, NUDT5, KCNJ11, TMEM185A, GNAI1, TM7SF2, ACACA, ICA1, CTU1, SCAMP1, PTPN1, CEP126, GTF2B, PLEKHB1, FKBP5, PTGES2, CEBPG, RNF2, CTBP1, NEB, EIF2B4, SNX13, PPP1CA, DDX5, ADORA2A, PSMD12, WDR74, LCAT, JAK2, GSK3B, RING1, UBE2E1, TRIP4, A2M, CUEDC2, PPP1CC, UBA52, ABCA6, CDK3, RAPGEF4, CAP1, ZPR1, SMC3, DHCR7, PHB2, TOMM70, FGF5, ADRB2, CLIC6, MAP3K5, ACOX2, MLX, MCHR1, RPS13, SCN8A, EIF4G1, HYPK, APPL1, UBA3, AKTIP, SOX9, ABL1, ABI3, JUNB, ELP1, ZNF239, DMAP1, GCK, C1QC, PRMT1, REST, CDC37, YBX1, PRKCI, DNAJB11, BCKDK, COL6A1, IVL, POLR2F, BATF, KDM1A, PGM1, DNAJC3, MSH4, CUL7, OXSM, DNAJB5, PON1, FGF18, GYPC, OPTN, ITGA6, CLEC3B, ITGA2B, GNA14, PRPF39, CFHR1, AGPAT2, SET, ECHS1, GSTK1, H2AZ1, C2, PIGC, HPR, GNB3, MTOR, APOA1, FSHB, DBP, MED19, HNF4A, RHEB, PARD3, APOE, MEAF6, NR2C1, RAN, CBS, MC5R, CFB, CETP, AFF1, FGF16, ADHFE1, SRY, NCK1, COL1A1, H2AC18, PSMD8, HSP90AA1, RPL26, HPRT1, PSMA6, CUL1, ACAT1, RNASEL, RAB18, KPNB1, NCOA7, KPNA4, POU4F1, MRPL20, TRIP10, GNG10, MME, DRD5, APOC2, ARNT, KRT1, JAG1, FGF8, FRS3, AKT1, BCAR1, MED9, SOX8, HCFC1, SMPDL3A, ARFGEF1, STK16, FOXC1, POU3F2, CTNNB1, SF3B4, PCOLCE, SLC27A6, PRKCG, PIAS3, LMX1B, COL2A1, EIF3L, NOLC1, ALOX12, PRDX4, MYO15A, CDK4, PMP22, C4A, GNGT2, DIS3, KRTAP4-12, HOMER2, MLXIPL, BAG4, KDR, CTSA, RNF4, ACTB, GHSR, VPS8, AKAP12, ZAP70, ESRRA, EMD, CD9, TAF9, COL18A1, ECH1, ACTR2, NQO1, CASP6, GPAM, MED14, HSD17B1, STIP1, THRB, PAN2, CCNQ, CDY1, H2BC1, SMAD9, ADCY5, RAB3B, IFNGR2, DAP3, FERRY3, BPY2, KCNJ9, RAB4A, DNAJA3, JADE1, CPSF1, GCH1, SP3, JMJD1C, ADH1C, HDLBP, TNFRSF10C, MEGF10, YWHAH, PRNP, CBL, PCMT1, PDK2, CD36, RAB3D, DLL4, DYNLL1, STAT6, TIMM50, PIAS4, NPEPPS, EPB41L2, SLC36A4, SHBG, NFKB1, ALDOA, HLF, CTSG, GNB1, CADPS2, ATP6V0D2, RPS19, ARRB2, UTP14A, RPL8, YWHAB, OLA1, GH1, ACOT8, HLA-B, REXO1, GAMT, ATP5F1C, GTF2H1, ATP9A, UBE2L6, PAPPA, NR2C2, BRD8, IL1RN, FOXO3, MC4R, CDA, SS18L1, NHERF1, RUNX2, RHOC, MYBBP1A, LMNB1, DDX23, HEXIM1, SAFB2, EPHA4, PRKAR2B, SMAD3, ADCY1, AGPAT1, UNC13D, ETV5, GC, AK1, THRA, DLG4, TFDP1, RPL36, SPIB, PARP1, ATF3, CDK6, TERF2IP, GPD1L, PRPF40B, EIF3M, TMEM184C, CSNK1A1, EIF2B1, EIF5B, CCT2, UBQLN1, MKKS, H2AP, ADORA2B, HSPA1A, MAPK14, HSD11B1, VDAC2, MDH2, ITPA, PIK3R2, SPEF2, NOM1, STK11, UBE2K, PSMC5, CCDC17, CCNL1, USP8, PBX1, GNGT1, PSMA1, SHC1, ST13, MLNR, ARHGAP12, ORMDL3, FGF17, PSMC3, PCSK9, GOT1, C3, HTR1A, PTPN11, MED24, UBE2D2, LMX1A, ALOX12B, SLC5A8, POLR2A, SCMH1, IGF2, PTX3, RUVBL1, POU2F2, PRMT2, CALY, KAT5, STAM2, SMARCA5, POP4, NCOA6, ACER3, CSNK2A1, CDC40, NUFIP1, CUL2, CDK9, ERLEC1, FRS2, CRMP1, NELFB, PPARGC1B, EIF2B3, ALB, RALGPS2, WDR43, FABP4, GPLD1, IDH3A, PARD6G, DIP2C, ORMDL2, RUNX1, HNF1A, NETO1, GPI, SVIL, TRIM28, TMED9, MAGI3, U2AF2, FGA, NADK, RANBP1, TEF, GALK2, POLG, CDIPT, LHX3, COPS6, FLNA, BTAF1, HTR1D, SEC61A2, EIF1AX, JUP, PGM5, ATF2, KCNJ8, STRN, HIPK3, TAF10, PA2G4, PDK1, CCT4, UBE2L3, CBFA2T3, PGR, COL4A1, KPNA1, LAMA1, PON2, TMPO, SYNE1, SOS1, SNAPC5, PCGF2, UBE2D3, POLR2E, POFUT1, PCSK1, IKBKG, FGFR3, BPY2C, VARS1, FSCN1, CBX4, CFH, TDG, TALDO1, RAD9A, PTPN5, CCKBR, MAPK3, GGH, APBA1, CRYBB1, IDH1, RPA1, MAT1A, PFKM, LPL, PC, HDAC8, RPS6KA6, POMC, CFAP52, MYO5A, ID1, CNDP1, DSG1, TCP11L1, GNG3, RANBP9, STAT5A, HOMER1, EIF5A2, VPS11, FOXO1, GSTP1, BPIFC, HSPBP1, AFDN, PANK1, RPS20, LIMK2, SEC61B, DNTT, CCL3, CDY2A, HBA1, RUVBL2, SS18, ARHGAP44, FABP5, PRKAA2, LIF, IP6K2, FANCG, POLR3C, EPB41, FLI1, CAV2, SMARCC2, KLF7, JAM3, TOP2B, RPTOR, HIP1R, PARD6A, AHR, PURA, GATA2, SMARCA2, YES1, TNFRSF14, ATP1A3, GOPC, RIC8B, CLPP, MRPS17, STRIP1, FGFR4, PSPC1, TREH, EIF1B, URB2, TRIM59, SHMT2, PXN, ING3, TGFBR1, ATN1, EIF2S3, FGF6, GNG4, RNASEH2A, PRKAR2A, QRSL1, MRPS2, DHX8, CCT5, GNA11, ASL, KRT8, GNPNAT1, ABCD2, GNA15, FOXO4, MASP1, GH2, NRIP1, RPS3A, RGS3, PSMB2, PARK7, CDS2, SGTA, NUFIP2, LIPE, RAB3A, PAK6, GCGR, RACK1, CRHR1, SAFB, GRIA1, VIM, GLO1, VDAC1, ABCA1, DDC, C6orf47, PRPF40A, ITGB3BP, RPS6KA1, PBX3, SMAD4, SIN3A, C5, EIF2B5, CTSL, XRCC6, NONO, EPHA2, POU4F2, DNAJB4, SLC5A6, ARF1, ADRB1, FGF9, CD68, MED26, CNTF, UBE2D1, CFP, SETX, AGRP, NFIL3, CDC5L, ACP1, IL1B, PSMC3IP, NR0B1, E2F4, UXT, POU3F1, CAPZB, DNASE1, MACF1, XRCC5, SETD2, CALM2, AKAP13, HNRNPU, VLDLR, GNB4, UBE2G1, PIK3R3, APP, TBX1, KRT7, MAPRE1, SRF, APOA4, OSGEP, C1QA, QDPR, GNA12, ADRA2C, SMARCA4, MKNK2, MAP7D1, ARHGAP17, PDE4B, USP13, FXR2, GNA13, OSTF1, PTGIR, PDIA4, GSKIP, RBBP5, COPA, PUM2, PDXP, ZNF652, PRDX1, NECTIN1, HMGB3, TOP2A, FGFR1, SCARB1, CCR5, WBP11, ME1, ANXA2, DERPC, PAICS, HTT, RICTOR, DRD3, PPP1CB, CDK8, HAGH, MMS19, GCKR, NLRP1, LIFR, AP2A2, SRC, EEF1D, RPS6KA5, NSF, PTN, PIAS2, PPP2CA, ITGAM, SYMPK, MYEF2, TRRAP, GPR158, MOS, EP400, RFC2, PRPF19, KYNU, PHC2, HNRNPC, MAPT, GP1BA, PCBP1, RALGPS1, MOCS3, YWHAZ, MYB, GNG13, RPL18, ENSA, GNAS, NUBP1, ANAPC2, LHX4, CLU, GFI1, GRK4, CDH1, SDC1, PNRC2, SLC5A5, PRMT6, STAU1, SCG2, EIF4E, CRNKL1, PEX5, PNKD, CHD9, NAXE, POU3F4, APOF, LRP1, PON3, ASF1B, ISL1, IFT57, NUCLEOLIN, BLK, SNRPN, ROBO2, HSPD1, RPS6KA3, IFT38, GRIA2, FGF23, CTSB, ATP2C1, CP, EIF4A2, MAP1A, AVPR2, TMEM263, HTR1B, CCK, GNAQ, GNAZ, FGF4, POLR3F, GSK3A, DPM1, DDOST, ZMIZ1, MAP2K1, EEF1B2, FGF7, NOP14, VPS28, CALR, NR0B2, GYG2, MTTP, ADRA2A, MDH1, COX5B, EGR1, GNG11, GPN1, SNW1, USP9X, GRK5, EEF1G, TF, PSPH, DCTN1, PSEN1, PEX2, NCOA1, MVD, NEGR1, CASP7, FARSA, ACAP2, GOT2, FGFR2, PFKL, MNAT1, VDAC3, EIF3F, NOTCH1, CSNK2A2, NF2, GIT1, GET1, VAC14, RCN2, WDR6, FGF1, PAX1, PSMD3, ARAP1, TADA3, ISL2, RNF14, KLHL8, BAZ1B, PSME3, BTF3, HSPA1L, LEPR, CASP3, NECTIN3, ITGB3, PPP1R2, TOR1AIP1, SRP54, DUT, ORC5, PINX1, PABPC1, PPIB, NECAB2, HSPA8, PSMD13, ADH5, MSX2, EPB41L1, NR2F6, EID1, ZBTB16, LYN, RNGTT, VAV3, HIP1, GNG12, PPP6R1, EIF3I, IL6, OTUB1, SIRT2, BGN, PSEN2, PFDN5, NFYA, RIC8A, HDAC4, MC1R, HLCS, UBQLN2, GYS2, SLC35D2, IDH3B, DDX54, DGAT1, GPC5, CLINT1, HOXB1, NCOR2, RAB1B, KRT9, CDKN3, KAT2B, PSMC6, PTMA, MFNG, G6PD, LARS1, CDS1, APOL1, ACP5, MYC, MCC, PEBP1, PRKN, WDR12, CLPX, CNMD, NHERF2, DNMBP, APOC1, TRIM24, DCC, SLC27A4, MPI, CHMP6, DCAF6, SMARCB1, CCNH, GNAO1, FYN, SMAD2, MRGBP, ASH2L, CAMK2A, ATF4, HDHD2, PDHB, NCS1, CYFIP1, TOMM20, CCNT2, CFHR5, NOTCH3, TEKT2, CSNK2B, ABCD3, LPA, ADA, DLST, NDUFS6, CHUK, BUD31, MTAP, GADD45G, GHRHR, ARPC5, NSD1, CCNL2, NFS1, CCT3, MAPK15, CCT6B, TMF1, DSTN, NUBP2, COPB2, GNB2, DNAJB1, PMCH, JUND, CDC42, C1R, C3AR1, FABP2, ABCC12, ZBTB17, BCL2, FKBP4, LCK, SNRNP70, WDR5, CTSV, LYPLA2, CEBPE, PAM16, GPC3, KIFC3, HSPA5, NCK2, RBL1, ZDHHC17, PYGL, POLE2, SFMBT1, ADCY8, ITIH4, INSR, KAT7, PRLR, GTF2F2, ROBO3, TSC2, PRKAB1, DNALI1, ESR1, ATXN1, CREB1, OLFM4, DIP2B, TRAF6, NFKBIA, HRH2, VIPR1, GAPDH, APPBP2, DNAJA2, REXO4, ZNF398, SLC25A5, LHB, TUFM, DIAPH1, PRKCA, EAPP, COQ7, ACACB, HDAC2, JUN, CD40LG, RBM23, RARA, SH3GL2, RPS6KB1, C6, NCOR1, CYFIP2, SOX10, PELP1, SMARCE1, ACOX1, TSG101, ID3, CFHR4, IP6K3, SLC27A3, SIN3B, ESD, NCOA3, RBBP7, TMED4, NDUFB10, KIF3C, PBLD, PBX2, TKT, ARL6IP5, PAK2, PPP6R3, COPG1, LRP2, KMT2C, POLR1B, H2BC21, GFPT2, PLCB1, ADRA2B, RGS2, PNRC1, SERPINF2, PPID, SLC36A1, LTA4H, CACYBP, ARL6IP6, PES1, SAP30, GRK6, TATDN1, ARPC2, NEDD4L, LRIF1, RBFOX2, RPS27A, RNF130, CNBP, TAP1, TSSK6, MATK, EIF2S2, GNG2, DNTTIP2, THRAP3, GYG1, F11R, FXR1, FHL2, KLF6, USF1, SNURF, ADAM10, TOP1, DPP4, EIF4A1, HSPG2, CDKN1A, PHF6, GPSM3, PGAM5, TPR, RB1, GADD45B, USE1, FBL, CFI, HP, PNMA1, FIP1L1, ITGAX, PPP6C, EPHB2, HCRTR2, TADA2A, TCF3, SH3GL3, ERBB2, MED23, RRM1, CD47, DLL1, GLRX, BAG6, PLCB3, PRKACG, TAF4, LIN7C, XAB2, PPIE, COPS5, APRT, COL4A2, PSMD14, SUMO3, SRR, C4B, PSMD4, CXCR4, PIK3R1, PRKCD, CASP1, RPS6, BRAF, AIFM1, WNT3A, STK24, PGM3, EIF2B2, EIF2S1, DNAJA1, GNG5, ACP4, GSN, TUBB2B, RRM2B, RASA1, NPY, F8A1, TCF20, RHOA, TRIAP1, ACSL3, CISD2, PRKDC, AKAP5, PPP5C, PHC1, NR2F2, IGF1R, IRF4, FOXA1, RAF1, LRP8, TP53, KPNA2, MC3R, MAGEA3, CHCHD4, CRLF1, FN1, KCNJ6, CYP1A1, CRLS1, TAF9B, CDK2, DDX6, THY1, TLE5, FGF13, BPY2B, RBAK, COL8A1, MVP, NUCB1, RELA, NME3, BARD1, TCP11L2, PPIF, SUMO4, POLR3A, TNS3, CYP7A1, XBP1, ATP6V1E1, GUF1, IFNG, CDC25B, STAT5B, CCND1, TCF4, SLC25A4, IKBKE, GHRL, EIF2AK2, ELK1, CFD, ECD, ZMYND19, MAP3K10, WDR5B, ARL6IP1, RBBP4, MLST8, SERTAD3, TPT1, PLRG1, PSENEN, STOML2, KPNA6, IFI35, ANAPC1, IP6K1, NPM1, PHC3, SOD2, ACLY, XDH, ATIC, SP100, PPP6R2, PARD6B, GBE1, ADORA1, PRDX2, GNAI3, MAGI2, GRB2, GLUL, TTC1, CCNT1, SREBF1, DMAC2L, RAC3, STAT1, MOCOS, SH3GLB1, CDYL, MED31, RSL1D1, DDX21, NOTCH2, CEBPA, BAG2, KIF3B, PPP1R15A, DOHH, PTK2B, INS, AK2, EIF5A, HERC6, IL6ST, DHX15, SP1, FOS, UBC, SMIM3, MED1, UBB, CYCS, ACAP3, APEX1, APOC3, GPR37, CD46, PGD, AZI2, ACAT2, GHR, PSMC2, MAPK8, CFTR, IARS1, PTGES3, HNRNPD, ATM, YEATS4, EP300, APOA2, TSHR, MED28, ESR2, RABEPK, GPRASP2, GNAT1, GCG, PLPP1, MPG, AGL, SMG7, SF3B1, CCT6A, BBS2, EIF6, NPRL2, DCTN2, SMARCD1, FGF2, IDH2, ACE2, H2BC13, ATP6V1E2, FGF3, NEFM, RABGGTB, CBX5, KRT18, WIPI1, PRDM2, ERCC1, MDM2, SPARC, HSPA4, PPP2CB, ONECUT1, ARFGEF2, SMN1, CFHR3, ATP6V1A, GNL3, ADCY2, CHGB, BDNF, MGLL, MCM7, SPDEF, ACTL6A, POU3F3, RAP1A, APOD, CDC23, SORD, SMAD7, FEZ1, HOMER3

Column: 1755-8794-3-45-S2.XLS-PIP-Unnamed_16
Caption: Candidate genes, responsible for the diseases (T**2**)  Additional file 2Complete 'text-mined' data set  Click here for file
Genes (19): ROS1, RAC2, HFE, PIM1, PRRT2, ANGPT2, CYBA, IFNG, NOS2, AKR1A1, RAC1, MPO, RAP1A, FOXO1, IL1B, OGG1, HSPG2, AKR1C1, XDH

Column: 1755-8794-3-45-S2.XLS-PIP-Unnamed_17
Caption: Candidate genes, responsible for the diseases (T**2**)  Additional file 2Complete 'text-mined' data set  Click here for file
Genes (390): TRAM1L1, RASSF5, PGM1, PDGFB, CTNNB1, APBB1IP, TEK, CDKN1A, FMNL1, CYFIP1, NOS2, CD69, AR, AIFM3, RHOB, NAXE, TNFRSF10C, WASF1, PRPF40A, ARHGDIA, PDE6D, CD80, LIF, BRK1, TGFBR1, ELMO1, PSMB10, SLC37A2, SPARC, RAPGEF6, ARHGEF7, DARS1, IL1RAP, PAK5, SLC5A8, MCF2L, ALPK1, EIF5A2, STAT3, PRKN, RAP1GDS1, NHLH2, STK24, STAT1, CDH1, IQGAP1, SYT1, DOCK2, HNF4A, PAK2, CBX3, PRELP, PTPRC, HOXA5, PAX3, DVL1, CHN1, SMAD3, CP, UBA1, RASGRF1, CEBPB, IL17RA, DVL2, XRCC1, OCRL, CASP7, KITLG, EIF5A, NPEPPS, CACYBP, PRKACA, NID1, WAS, SMAD4, PLXNB1, PRPF31, NHERF1, TIAM1, BTN1A1, CXCL10, SIRT1, SMARCA4, ACTB, ATF7IP, MPI, SH3BP1, AOX1, G6PC1, IL1R1, CD28, APOC3, FGF2, SNRPF, GFI1B, FHOD1, IL15, SND1, ADA, HSP90AA1, APOC2, RAPGEF5, ADH1C, APOA1, METAP2, IRF2BPL, RNF113A, RASGRP4, RHOC, FOXG1, SLC25A19, STAT2, RAF1, NCF2, CDC25A, PAK1, ADH5, THNSL1, PRKCA, VHL, IFNG, PIK3R1, FHL2, SNX6, DPP4, SAA2, FGFBP1, SYNJ2, GDI1, GDA, CXCL11, PLEKHG2, CD14, APP, RASIP1, SRC, SPAG1, PYGL, PTGFR, STAU1, YWHAZ, NOX1, PIGR, HSPA1A, YWHAG, MTHFD1L, HOXA10, ADH4, PIP4K2A, NCK1, IQGAP2, RTKN, CASP4, APEX1, TBC1D3, CDC42SE1, HDLBP, ARHGDIB, PTPRO, KRIT1, RALBP1, VAV1, ITGB1, SLC37A1, ARFIP2, RAC2, AKT1, TFR2, IL9, RHO, CD68, ADK, LTF, ATIC, CTH, PARD6B, ARHGDIG, NID2, CDC42, DEF6, CUL1, LCP1, LPL, ANGPT1, NCF4, NFKBIA, RASA1, PAX7, GRAP2, CYBA, TRAF6, LAMA1, VAV3, ELOA, NFATC1, RAN, BCAT2, JAK2, ADH1B, PLCG2, PCK2, ARF6, NOXO1, PDIA3, FBLN1, APOE, PFAS, B2M, IFNB1, IL1R2, GRN, ARHGEF2, COL13A1, DOCK8, FTSJ1, RCC1, RCC2, LAG3, RABAC1, IFNGR1, ITGAL, SNRNP200, IL18BP, CBX1, FEN1, FOXO4, MMP2, DDX20, HACD3, RAB1A, SPI1, ARHGAP15, TUBA4A, PABPC3, ITGA2, EEF1B2, CYBB, NCKAP1, RPSA, CSF3, EPX, ADRB2, CDC42SE2, DIAPH1, OLA1, BRAF, CD40, PLS3, EXOSC4, VWA1, ICMT, ESR1, ATN1, BMX, PGM5, NUMA1, C3, A2M, TRIO, LIMK2, CTLA4, RASGRP2, FAS, PLD1, IMPDH2, MAP3K11, IL18, RALGDS, CCN2, LTA, COL4A3, IMPDH1, RHOQ, CHGB, PDGFA, PFKM, TTR, CYFIP2, HLA-DRA, ITGB2, APOB, BCAT1, RCL1, RNF113B, HSPA4, ACTN4, CD44, SOD1, PARD6A, MTNR1A, PPARGC1A, MBP, NARS1, PPP2R1A, SLC5A6, MAZ, CAT, PFKL, AFDN, IRF1, EIF2AK2, PRPF3, KTN1, RAP1A, PRKCI, PLS1, MTHFD1, SLC5A5, AARS1, KARS1, BAD, COIL, PYGM, GSK3B, RPS6KB1, MAP3K4, JAK1, ADH1A, ARL6IP1, VAV2, TNF, PABPC4, FDPS, CD27, CAV1, CD2, BIN1, CSNK1G1, SUCLA2, PPP1R7, BMP1, RASA3, RAC1, CSF2, IFNGR2, IRF2, CDC42BPG, FAF1, APOA4, NHLH1, STAT4, NOXA1, BTG2, NTRK1, PABPC1, PYGB, DMAC2L, AIFM1, GRHPR, GNA12, PFKP, IL17A, ACSS2, PARD6G, FADD, MDH2, IRF2BP2, LIMK1, MECR, DYRK1A, RAP1B, NCF1, HDAC1, MOB4, RPS27A, ACTA1, TFRC, BAIAP2, FOXO3, FGF7, APOA2, CREBBP, DOCK1, CASP3, FLNA, FBLN2, TNFRSF12A, PRTN3, ARHGEF1, CASP1, PLIN2, KMT2A, OPHN1, FBN1, PLA2G4A, ACAT1, CXCR3, TLR2, RGS14, SMAD1

Column: 1755-8794-3-45-S2.XLS-Imp_gene-Unnamed_2
Caption: Candidate genes, responsible for the diseases (T**2**)  Additional file 2Complete 'text-mined' data set  Click here for file
Genes (412): ZC3H18, TAOK1, DNM1, CLK3, PTK2, ZNF638, YWHAQ, TLR2, HNRNPAB, TSC1, LIMA1, TSHR, TYRO3, SON, FCGR2A, CD4, RAB11FIP2, PRPF40A, RASSF8, INSR, ZBTB21, IL2RB, PI4KB, PLCG1, MAP2K6, KRT33B, CDH2, GBF1, TSC2, ATP5F1B, GAB3, DFFA, FRMD6, HSPA1A, KIF1C, SFN, HDAC7, VAV1, KLC3, CPSF3, CSF1R, PTK2B, IFNAR1, HNRNPM, CTNND1, SLC9A2, EWSR1, EPB41L2, KRT18, EZR, CCNY, AGAP2, EEF1G, SHCBP1, TUB, CEP250, PIK3CA, RGS12, PTPN3, GTPBP4, DHX8, PRLR, INS, GHR, TNFAIP3, PRKCQ, SOCS1, PAK4, PPP1R3D, MCM5, IL7R, USP8, KIF1B, IRS2, SOCS6, PAK1, SRSF10, DOCK7, ANK3, BCR, LUC7L2, RAPGEF6, SRRM1, PAM, PPP6R3, HSPD1, ARAF, RASA1, WNK1, LRCH3, SRSF11, STK4, JAK1, NCKAP1, WEE1, RB1, PRKDC, ARHGEF2, TRA2B, MAP3K20, ANKS1A, DHX15, RPL3, ERAS, EEF1A1, MST1R, TEK, BRAF, CD40, NUMBL, SLC25A3, TJP2, ACIN1, SRPK1, SHROOM2, PKP2, FARP2, LUC7L3, TMEM102, RPL3L, YWHAH, NCBP1, TFG, P4HB, SRGAP2, NELFE, KLC4, LSR, TBC1D4, RACGAP1, PHLDB2, MAP3K3, IRS4, TYK2, ZC3HC1, CRTC1, JAKMIP1, EFTUD2, PRKCD, HRAS, MFAP1, LBR, SYK, CTPS1, PRPF19, HCK, FASLG, WASF3, SRRM2, GIT1, SF3B3, PRMT5, WAS, PTPN11, JAK2, CTNNB1, HGS, GTF2H1, PTPN6, CHRNA7, IL1RAP, CAD, CDK17, BLNK, PIK3C3, KRTAP19-5, CD2AP, CSE1L, CLASP1, HNRNPCL1, CYFIP1, TBC1D1, MPRIP, NOLC1, GIT2, UBC, NDRG1, IRS1, TUBA4A, CLINT1, LARP1, PFKFB2, FES, MARK3, CFL1, TAB1, CPAP, PDGFRA, EPHA2, KHDRBS1, EPB41, AXL, PIK3R4, CAMKK1, TAF15, SHPRH, CD7, KRT82, MICALL1, CD5, TIE1, CCS, CRKL, MAPKAP1, MARK1, SRSF3, LMO7, RPS2, JAK3, DCAF7, KIAA0930, SF3B1, PPFIA1, ADAM12, TEC, RASAL2, SYN1, BAIAP2L1, CBL, GRB2, CD28, EPN2, CDC5L, TRA2A, RNPS1, KRT85, PRMT1, SNRNP200, PSEN1, PUF60, CDC42, ARHGAP32, EPOR, PPFIBP1, MET, DENND4A, UCP3, TFE3, CHEK1, THRAP3, NFKBIA, KRT37, PIK3CB, GAB1, TGFBR1, BAD, SHKBP1, RAC1, NUP85, PARD3, ING1, PLEKHA5, TGFBR2, FEZ1, GAB2, LRP1, FOXO1, PPM1A, CLK2, RABEP1, HNRNPH1, FOXO3, KIF5C, NEFL, SHB, KIF5B, PRKCB, NTRK1, FLNA, KRT38, KLC2, DCP1A, INPP4A, VANGL2, KIAA0408, CFAP20, CRK, YWHAB, MAPK8, TP53BP2, ARHGAP1, DISC1, CKAP2, RALGPS2, SPTBN1, ATP5F1A, C1QBP, DDX17, KLC1, RAB11FIP5, SHTN1, PRSS12, ZFP36, DYNC1H1, ERBB2, BAIAP2, DDX5, RRAS2, MAP2K3, SHC1, VAV3, CEP170, PGAM5, ABL1, CCT2, GSK3A, RAI14, PRPF38B, FGFR1, NUFIP2, SRC, PRKCG, CD19, EPB41L3, TRAT1, CTLA4, INPP5E, FGD6, CLTC, DYRK1A, YWHAG, N4BP3, NDE1, TOM1L1, SH3KBP1, SRSF6, SOCS7, NADK, ABLIM1, PNN, CDKN1B, PIK3R1, CDK11B, SVIL, CGN, PDGFRB, DOK1, ARHGEF7, AKT1, CYFIP2, CD22, THY1, RET, RRM1, CDK16, PPP1R12A, HSPA8, HECTD1, CRTC3, AKT1S1, HSPA9, NCKIPSD, WBP11, KRT31, CSF2RA, PTPN14, PRKCA, ERC1, IL13, BCAR1, SAMD4A, FEZ2, CRTC2, PECAM1, TUBB, PIK3CD, PPIG, TIAM1, BCLAF1, KMT5B, UCP2, YAP1, EGFR, LCK, SAMD4B, ERBB3, ARHGEF16, AFDN, RAF1, PIK3AP1, OSBPL3, MAP3K2, CLK1, ALB, PFN1, PRP4K, LAT, MME, MAGOH, IL1R1, SOS1, EDC3, PABPC1, ESR1, FYN, TP53, KIF23, TUBA1B, HDAC4, SH3BP4, RSRC1, RMDN3, SRSF1, TUBG1, KIT, CD3E, ARHGEF6, SRSF4, CBLB, YWHAE, AKAP13, IGF1R

Column: 1755-8794-3-45-S2.XLS-Imp_gene-Unnamed_6
Caption: Candidate genes, responsible for the diseases (T**2**)  Additional file 2Complete 'text-mined' data set  Click here for file
Genes (144): PAK1, BRCA1, MST1R, THBD, PDPK1, MDM4, CREB1, PFKFB2, AKT1S1, EDN1, VTN, ESR2, NLE1, UBQLN4, TCL1A, PEA15, PRKCQ, PLAUR, RPS6KB1, MMP3, CHUK, EP300, GAB2, SRC, AKT2, PPP2R5E, AHNAK, MAPK1, SERPINB2, PTPN1, MAPK8IP1, BCL2L11, HSP90AA1, FOXO3, PLAU, APPL1, DVL2, IRAK1, CDKN1A, EIF4EBP1, MDM2, FOXO1, ESR1, PPM1A, HTT, GATA2, MAPKAPK2, DLC1, RAB3D, PLG, MAP2K4, MAP3K11, VLDLR, FANCA, ORM1, RAF1, AKTIP, ITGB3, SLC2A4, GATA1, YWHAB, TERT, PDE3B, RUNX2, HSP90AB1, TSC1, LRP1, MAP3K8, IGFBP5, PPL, EZH2, IRS1, KRT10, INS, CHEK1, PRG2, BCL10, SHC1, APLP2, EGF, VWF, METTL1, TSC2, PPP2CA, BRAF, ELANE, PKN2, GRB10, MAP3K5, TCL1B, WNK1, HMOX1, IKBKB, IMPDH2, YWHAZ, PTEN, ARHGEF7, CHN2, TNFSF11, PRKCZ, XIAP, GSK3B, PRKDC, LRP1B, INSR, ILK, CCDC88A, CASP9, CAMKK1, AKT1, ZFP36L1, PLXNA1, BAD, MTCP1, RAC1, FOXO4, AR, PIK3R1, AKT3, GSK3A, YAP1, TRIB3, MAPK3, CASP3, F2, PDK2, YBX1, H2BC21, MTOR, KLK2, NOS3, STAT1, PLAT, SETD2, PPP2R5A, IGF1, NCF1, CDKN1B, LRP2, ATXN1, NR4A1, THEM4, CDC37, UXS1

Column: 1755-8794-3-45-S2.XLS-Imp_gene-Unnamed_10
Caption: Candidate genes, responsible for the diseases (T**2**)  Additional file 2Complete 'text-mined' data set  Click here for file
Genes (263): GP2, PDHB, CAV2, ANKRD11, DAG1, PTPN6, USP4, FARP2, NDUFAF4, IRS2, PELP1, ADAM12, PXN, PTPN18, FCER1G, CBLB, SYP, GRIN2A, EPS8, TRPV4, COL1A1, SHANK2, COL1A2, EVL, IRS1, KHDRBS1, ANXA2, EPHB2, SYK, PRKACA, ARHGAP35, COG5, GRK2, VIL1, GJA1, DGKA, FRS2, ATP2B4, YWHAH, PAK1, KCNA5, RAF1, PTK2, MAPK3, TRAT1, TRPC6, WAS, LRP1, PKLR, PRKCH, SYN1, SH2D3C, TRAF1, PTPRA, RACK1, RBL2, CDCP1, TNFRSF1B, TRIP6, PTP4A2, ABL1, PTRH2, YWHAE, YWHAG, SMARCE1, CHUK, YWHAB, SMARCB1, CD59, PPP2R3B, ETS2, INS, SHB, HRAS, STAT5A, GNAO1, ARHGEF6, MPZL1, CSK, IKBKB, PTPN21, MT-ND2, PRKCE, TUB, SRC, CEACAM1, BARX1, PRKCZ, ADAM15, DOK1, AFAP1, IGF1R, CD46, CEACAM3, HLA-B, ARHGAP32, TNFRSF11A, ESR2, CAV1, PRKCA, GIT2, ADRB2, PPARD, EFNB1, TUBB3, PDGFRL, DDR2, FHIT, STAT1, ESR1, CD33, PRKD1, NCOA2, WBP11, STAT6, PPP1R12B, NMT1, FYB1, PAK3, HOXB2, PTK2B, FOXO1, TRAF3, PRKCD, GJB1, CDKN1B, CDH5, ITGB3, TNFSF11, BARX2, PIK3R1, DNM1, SKAP1, RASA1, CDC42, RAD23B, MYLK, COIL, EFNB2, STAT3, PLCG1, FASLG, MST1R, MET, MAPK15, KCNB1, HNF1A, GRIN2B, MATK, BMX, OPHN1, CANX, FYN, NCK1, INPPL1, NIPSNAP1, ARHGAP10, WT1, GRB10, ARHGAP26, CDK5, KIT, CBLC, PTPRE, DOK4, NFKBIA, SHANK1, VCL, TM9SF2, DAPP1, YES1, FGFR1, GRB2, SH3PXD2A, PTPN2, JUP, IL6R, FOXRED1, EGFR, DAB2, HSP90AA1, SRF, DGKZ, BCAR1, TXK, BCR, DENND1A, PPP1R21, PKD1, KDR, AXL, PDGFRB, CTTN, P2RY2, FLT3, PDPK1, ACTN1, GAB3, SHC1, SH3BP1, PRKCI, TGFBR2, TERT, CTNND1, GTF2I, GP6, MED28, GUCY2C, CBL, RAC1, ANXA1, INSR, KIFAP3, TIAM1, PPM1F, HLA-A, ADRB3, KCNQ5, EGF, FGR, ERBB2, GAB2, HNRNPK, DCTN2, CD2AP, TYRO3, CTNNB1, YTHDC1, ETS1, IARS1, MAPK11, RET, PRAM1, GFAP, PDE6G, CNTNAP1, ASAP1, MAPK1, ARR3, AKT1, PECAM1, TRAIP, ARHGAP1, NOS2, CD36, TRAF6, RGS16, NIPSNAP2, DRD4, GIT1, SPTAN1, VEGFA, EWSR1, MUC1, STAT5B, NPHS1, SLC9A2, PTPN1, PPP1R12A, DAB1, IKBKG, PAK2, PTPN11

Column: 1755-8794-3-45-S2.XLS-pathways-Unnamed_1
Caption: Candidate genes, responsible for the diseases (T**2**)  Additional file 2Complete 'text-mined' data set  Click here for file
Genes (93): CSNK2A1, PAK2, GNAI3, UCP3, PGM1, ICAM1, RAF1, PYGM, NOS3, MCC, PPP1R3A, GNAI1, YWHAZ, MEF2A, PYGL, FTSJ1, PPARG, PGR, CDH1, TGFBR1, AR, CAPN10, UCP2, AKT1, IRS2, ACE, RAC1, GNB3, CAV1, VHL, VDR, CD44, EFEMP2, CDH13, CREBBP, PRKCA, YWHAG, ACTN1, CDKN1A, BDKRB2, MDH2, NR0B2, APOE, HSP90AA1, NCOA2, SRC, MAPK8, COL8A2, SMAD3, ACTN4, PIK3R2, INSR, CTNNB1, MAPK3, SOD3, SOD2, ARHGEF7, MAPK1, LEP, IRS1, ESR1, ADIPOQ, IGF1, IMPDH2, PIK3R1, NR3C1, DAXX, ADRB2, AGTR1, STAT1, NFKBIA, FOXO1, ALMS1, AGT, SYT1, VCAM1, PGM5, HSPA1B, SMAD4, HLA-B, ARHGDIA, EP300, PAK1, ARF6, ATIC, NCOA3, S100A9, PML, ENPP1, FHL2, HNF1A, PYGB, SNX6
